Paper: PMC11639539
Source: Rummagene, which extracts columns of genes from supplementary tables. Genes are given as human symbols even where the study used another organism, and not in the table's order.

Column: SC-016-D4SC07817A-s003.pdf-37-Atom
Genes (9): C12orf57, C2, C3, C4A, C5, C6, C7, C9, PSMD1

Column: SC-016-D4SC07817A-s003.pdf-42-S1
Genes (11): BBS9, C2, C3, C4A, C5, C6, C7, C9, PLAC8, PSMD1, SUPT20H

Column: SC-016-D4SC07817A-s003.pdf-42-C1
Genes (11): BBS9, C12orf57, C2, C3, C4A, C5, C6, C7, C9, PLAC8, SUPT20H

Column: SC-016-D4SC07817A-s003.pdf-44-C4
Genes (8): BBS9, C12orf57, C4A, C6, C7, C9, PSMD1, SUPT20H

Column: SC-016-D4SC07817A-s003.pdf-46-D
Genes (5): C4A, C5, C6, C7, C9

Column: SC-016-D4SC07817A-s003.pdf-53-Atom
Genes (14): BBS9, C12orf57, C2, C3, C4A, C5, C6, C7, C9, NUCLEOLIN, PLAC8, POLR3H, SUPT20H, TBL1XR1

Column: SC-016-D4SC07817A-s003.pdf-55-C3
Genes (7): C12orf57, C2, C3, C4A, C5, C6, C7

Column: SC-016-D4SC07817A-s003.pdf-55-C2
Genes (8): C12orf57, C2, C3, C4A, C5, C6, C7, C9

Column: SC-016-D4SC07817A-s003.pdf-55-C7
Genes (7): C12orf57, C2, C4A, C5, C7, C9, PSMD1

Column: SC-016-D4SC07817A-s003.pdf-55-C14
Genes (6): BBS9, NUCLEOLIN, PLAC8, POLR3H, SUPT20H, TBL1XR1

Column: SC-016-D4SC07817A-s003.pdf-86-S1
Genes (7): C12orf57, C3, C4A, C5, C7, PLAC8, TBL1XR1

Column: SC-016-D4SC07817A-s003.pdf-105-Atom
Genes (7): C2, C3, C4A, C5, C6, C7, PSMD1

Column: SC-016-D4SC07817A-s003.pdf-107-Atom
Genes (13): BBS9, C12orf57, C2, C3, C4A, C5, C6, C7, C9, NUCLEOLIN, PLAC8, SUPT20H, TBL1XR1

Column: SC-016-D4SC07817A-s003.pdf-109-C7
Genes (6): C12orf57, C2, C4A, C5, C6, C7

Column: SC-016-D4SC07817A-s003.pdf-109-C2
Genes (7): C12orf57, C3, C4A, C5, C6, C7, C9

Column: SC-016-D4SC07817A-s003.pdf-109-C1
Genes (8): C12orf57, C2, C3, C4A, C6, C7, C9, PSMD1

Column: SC-016-D4SC07817A-s003.pdf-115-C5
Genes (9): BBS9, C12orf57, C2, C5, C6, C7, NUCLEOLIN, PLAC8, TBL1XR1

Column: SC-016-D4SC07817A-s003.pdf-116-C5
Genes (8): BBS9, C12orf57, C2, C4A, C5, C6, PLAC8, SUPT20H

Column: SC-016-D4SC07817A-s003.pdf-116-N1
Genes (5): BBS9, C3, C4A, C6, PSMD1

Column: SC-016-D4SC07817A-s003.pdf-116-C1
Genes (5): C2, C6, C9, NUCLEOLIN, TBL1XR1

Column: SC-016-D4SC07817A-s003.pdf-116-C2
Genes (7): C12orf57, C2, C7, C9, NUCLEOLIN, SUPT20H, TBL1XR1

Column: SC-016-D4SC07817A-s003.pdf-116-C3
Genes (7): BBS9, C12orf57, C3, C5, C6, C7, NUCLEOLIN
